Paper: PMC6006192
Source: Rummagene, which extracts columns of genes from supplementary tables. Genes are given as human symbols even where the study used another organism, and not in the table's order.

Column: 775_2018_Article_1550.nxml--Gene
Genes (15): ISCA2 SLC25A37 IBA57 ISCA1 LYRM4 HSPA9 FXN GLRX5 ISCU BOLA3 ABCB7 NFU1 NUBPL FDXR NFS1
